Gene lists read by software from the paper's tables and supplementary files (Rummagene). Names were converted to human gene symbols, whatever the organism studied; row order is not kept.

Genes (7): CXCL2, CXCL3, HBA1, HBA2, HBB, IGFBP5, VEGFA
Column: 41467_2025_59805_MOESM3_ESM.xlsx-Supplementary_Data6-Angiogenic

Genes (19): ANXA1, C1QA, C1QC, C3, CD44, CD74, CD99, CHI3L1, CIITA, CXCR4, CYP1B1, FOSL2, LTF, PLA2G2A, S100A8, SERPINE1, SOD2, THBS1, VAV1
Column: 41467_2025_59805_MOESM3_ESM.xlsx-Supplementary_Data6-Macrophage

Genes (13): ALDH1A3, BMI1, CD44, CSPG5, IGFBP2, ITGA6, L1CAM, MSI1, NES, OLIG2, PROM1, SEZ6L, SOX2
Column: 41467_2025_59805_MOESM3_ESM.xlsx-Supplementary_Data6-Stem

Genes (18): BCAN, CCND1, CCNE1, CDK4, CDK6, CDKN1A, CDKN2A, E2F1, FHL2, H1-5, IGFBP5, MCM2, MKI67, MYC, PCNA, TIMP4, TOP2A, TRAF4
Column: 41467_2025_59805_MOESM3_ESM.xlsx-Supplementary_Data6-Proliferative

Genes (6): HIF1A, HILPDA, LTF, NDRG1, NDRG2, SPP1
Column: 41467_2025_59805_MOESM3_ESM.xlsx-Supplementary_Data6-Hypoxia

Paper: PMC12166086
